Paper: PMC6279196
Source: Rummagene, which extracts columns of genes from supplementary tables. Genes are given as human symbols even where the study used another organism, and not in the table's order.

Column: mv-v24-759.nxml--Gene_name
Caption: total of nine proteins were found to be statistically significantly changed following bevacizumab intervention (**Table 1**)  Significantly changed proteins ordered according to fold changeIGKCIGHG1IGHG3TTRKRT1PANK3PCDH7FAM192AATP8
Genes (6): TTR, PSME3IP1, PANK3, KRT1, PCDH7, MT-ATP8
